Gene lists read by software from the paper's tables and supplementary files (Rummagene). Names were converted to human gene symbols, whatever the organism studied; row order is not kept.

Genes (5): CASP3 NOS3 PTGS2 TP53 VEGFA
Column: DataSheet1.docx-1-Primer_Name
Caption: Click here for additional data file

Genes (6): CASP3 NOS3 PTGS2 TNF TP53 VEGFA
Column: DataSheet1.docx-3-Target
Caption: Click here for additional data file

Paper: PMC9163544
